Paper: PMC13540917
Gene lists read by software from the paper's tables and supplementary files (Rummagene). Names were converted to human gene symbols, whatever the organism studied; row order is not kept.

Column: 13062_2026_951_MOESM4_ESM.docx-1-Name
Genes (8): HDAC1, HDAC10, HDAC11, HDAC2, HDAC3, SMAD2, SMAD3, SMAD4
